Paper: PMC8613072
Gene lists read by software from the paper's tables and supplementary files (Rummagene). Names were converted to human gene symbols, whatever the organism studied; row order is not kept.

Column: 11910_2021_Article_1152.nxml--Gene
Caption: brain and other CNS tumors occur in individuals without a known cancer syndrome, ~ 5–**1**  Genes implicated in inherited and sporadic brain tumor risk by chromosomal position (as reviewed in in [6•])MSH6MSH2C2orf80IDH1LRIG1BAP1MLH1VHLTERCDROSHATERTAPCEGFRPMS2RECQL2CCDC26CDKN2ALower grade glioma, in particular WHO grade II-IV astrocytic tumorsPTCH1TSC1MIR4675, NEBLMeningiomaPCDH15PTENSUFUOBFC1VTI1ARIC8AMEN1AIPIntergenicMAML2ATMPHLDB1STK38LCDK8RB1AKAP6DICER1RAB27AETFAIDH2CREBBPRHBDF1Giant cell astrocytomaHEATR3FANCATP53NF1SMARCE1PRKAR1ARAVER2MDM4AKT3RTEL1SMARCB1MN1NF2PDGFBGlioblastomaEP300
Genes (52): AIP MEN1 AKT3 RAVER2 RHBDF1 CDK8 STN1 BAP1 RIC8A PDGFB ATM SMARCB1 PMS2 VTI1A MAML2 TSC1 VHL NF1 PCDH15 SUFU PTCH1 MSH2 APC CDKN2A TERT TP53 HEATR3 DROSHA MDM4 RAB27A PRKAR1A LRIG1 C2orf80 RB1 MSH6 SMARCE1 PHLDB1 MLH1 DICER1 EGFR IDH1 PTEN MN1 FANCA RTEL1 EP300 IDH2 STK38L CREBBP NF2 ETFA AKAP6
